Gene lists read by software from the paper's tables and supplementary files (Rummagene). Names were converted to human gene symbols, whatever the organism studied; row order is not kept.

Genes (10): ATP5PF F10 F11 F12 F2 F3 F5 F7 F8 F9
Column: 11095_2013_Article_1106.nxml--Formulation_Code; 11095_2013_Article_1106.nxml--Name_Formulation_Code
Caption: into solid dosage forms by adsorption onto the silicate powder are given in Table **I**  Compositions of Liquid Formulations Used for Adsorption onto Neusilin®US2F1F2F3F4F5F6F7F8F9F10F11F12F13

Paper: PMC3841580
